Paper: PMC12220052
Source: Rummagene, which extracts columns of genes from supplementary tables. Genes are given as human symbols even where the study used another organism, and not in the table's order.

Column: 13287_2025_Article_4451.nxml-Table_1-Genes
Genes (6): GAPDH, HK1, HK2, LDHA, PFKM, SLC2A1
